Source: Rummagene, which extracts columns of genes from supplementary tables. Genes are given as human symbols even where the study used another organism, and not in the table's order.

Genes (49): ADAMTS7, AKR1C2, ANKRD1, ARHGAP28, ARRB1, ATG16L2, BMF, C1orf116, CD82, CDH6, CELF2, CLIP4, COL7A1, CXCL2, DOCK2, EFEMP2, ENC1, EPHA7, FGB, FLT3, GREB1, HMOX1, HSF4, KCNH1, KCNK3, KDF1, LACTB, NFKBIA, NFKBID, NFKBIE, NPNT, NPTX1, PAQR5, PGGHG, PKHD1, RHBDL1, RHOU, RNF144B, SLAMF7, SLC16A9, SLCO4C1, SOD2, SULT1B1, TMEM158, TNFAIP3, TPD52L1, TRIM31, UNC13C, ZC3H12A
Column: ijms-24-15615.nxml--Gene_ID
Caption: WRET44.8 mg·mL−1, which are known to be involved in tumor suppression and anti-cell proliferation (**Table 3**)  Differentially expressed transcripts of HRAC cells treated with WMR. Fold change of a transcript is a ratio of its expression in control and WMR-treated cells (n = 3). The fold change indicates up- (highlighted in blue) or downregulation (highlighted in green) of that transcript, respectively, in WRE-treated cells compared with controlNPTX1JMA2HMOX1TRIM31CXCL2KDF1TNFAIP3EFEMP2LINC00887NFKBIDLINC00472PAQR5COL7A1RNF144BSOD2ARRB1BMFNFKBIATPD52L1RHBDL1CD82CLIP4TRIM16LNFKBIETMEM158ZC3H12AHSF4AKR1C2ADAMTS7KCNK3PGGHGLACTBATG16L2CELF2KCNH1CDH6DOCK2PAX8-AS1ANKRD1TAF1A-AS1RHOUSLC16A9ENC1GREB1PKHD1HORMAD2-AS1FGBSLCO4C1NPNTARHGAP28C1orf116SLAMF7UNC13CEPHA7SLC26A5-AS1SULT1B1FLT3

Paper: PMC10647773
